Source: Rummagene, which extracts columns of genes from supplementary tables. Genes are given as human symbols even where the study used another organism, and not in the table's order.

Genes (7): CCR2 CR1 IL10 IL6 PICALM TNF TYROBP
Column: main.nxml--Unnamed_0
Caption: In participants with cognitive dysfunction the expression of PICALM correlated with TNF- and IL-6 (**Table 5**)  Correlations between gene expression in CD14+ monocytes in participants with acute bacterial infectionTNF-aIL-6IL-10DAP12CCR2CR1PICALM

Paper: PMC9460160
